Source: Rummagene, which extracts columns of genes from supplementary tables. Genes are given as human symbols even where the study used another organism, and not in the table's order.

Genes (12): ACTB, CNOT1, EHMT1, EXOC6, GAA, GAPDH, GGA3, OGT, STX12, TBP, TRA2B, UBE4A
Column: 12864_2023_9358_MOESM1_ESM.xlsx-Sheet1-Additional_file_1_Table_S1_Information_of_primers_of_reference_genes_in_RT-qPCR_validation
Caption: selected for validation and comparison of the expression stability in this study (Additional file **1**)  Additional file 1: Table S1. Information of primers of reference genes in RT-qPCR validation

Paper: PMC10170059
